Paper: PMC11061718
Gene lists read by software from the paper's tables and supplementary files (Rummagene). Names were converted to human gene symbols, whatever the organism studied; row order is not kept.

Column: Table3.XLSX-D-TB_vs_TB-Gene_Symbol
Genes (282): AAMDC, ABI3BP, ACAN, ACP5, ACTA1, ACTN2, ADCY7, ADHFE1, ADPRS, AGL, AKR7A2, ALDOA, ANXA13, AP1S2, APCS, APOA2, APOA4, APOBEC3G, APOC1, APOE, APOF, AQP9, ARMC1, ARPC1A, ATOSB, ATP1A2, ATP2A1, ATP2A2, ATP5IF1, BCAT2, BGN, BIN1, BMP3, BUB3, C6, C7, C9, CA3, CACNA2D1, CALD1, CAPN3, CASQ1, CASQ2, CAV1, CCDC50, CD274, CD302, CD9, CES1, CFAP54, CFHR2, CFL2, CHI3L2, CILP, CIRBP, CKM, CKMT2, CLEC3A, CNN3, COBL, COL12A1, COL1A1, COL6A6, COX6C, CRIP1, CRYAB, CSRP3, CTSK, CYB5R1, CYBA, CYP2S1, DAG1, DCN, DDAH1, DES, DMD, DNAJB4, DPT, DPY19L1, DUSP3, DYSF, EEF1A2, EFR3A, EIF1AX, EIF3I, EIF5, EMD, EMILIN2, ENO3, ERO1A, F2, FABP3, FANCD2, FBP1, FBP2, FCN1, FGA, FGB, FGFBP2, FGG, FHL3, FILIP1L, FITM1, FKBP10, FKBP7, FLNC, FMOD, FN1, FTL, GDA, GFPT1, GPD1, GSR, GSTM2, H1-0, H2AC25, HAPLN1, HBA2, HHATL, HK2, HLA-A, HLA-C, HLA-DPB1, HLA-DQA1, HLA-DRA, HLA-DRB1, HLA-DRB5, HLA-F, HRC, HSPA13, HSPA1L, HSPB1, HSPB2, IL4I1, JAGN1, JPH1, JPH2, JSRP1, KDELR3, KLHL40, KLHL41, LDB3, LECT2, LGALS1, LPA, MATN2, MB, MFGE8, MMP12, MMP3, MMP9, MMRN1, MPZ, MTMR7, MYBPC1, MYBPC2, MYH1, MYH2, MYH3, MYH4, MYH6, MYH7, MYH8, MYL1, MYL11, MYL2, MYL3, MYL6B, MYLK2, MYOM1, MYOM2, MYOT, MYOZ1, MYPN, NBAS, NDRG2, NDUFA7, NDUFAF3, NDUFB10, NEB, NEXN, NFIX, NOS3, NRDC, NSUN5, NUDT1, OAF, OGN, PACSIN3, PADI2, PADI4, PALLD, PARPBP, PBXIP1, PCSK2, PDCD4, PDLIM3, PDLIM5, PDLIM7, PFN1, PGAM1, PGLS, PGM1, PLA2G2A, PLCL1, PLEK, PLIN1, PLN, PPP1R12A, PPP2R1B, PPT1, PRELP, PRG4, PSEN2, PTK7, PTMS, PYGM, QPRT, QSOX2, RAE1, RETN, RPL14, RPL27A, RPLP0, RPLP1, RPRD1B, RYR1, S100A1, SAA1, SCIN, SCRG1, SEC61B, SELPLG, SEPTIN8, SGCB, SH3BGR, SH3KBP1, SLAMF8, SLC37A4, SLC44A2, SLIRP, SLMAP, SMYD1, SNTA1, SRL, SRPX2, SYNM, SYNPO2, SYNPO2L, SYPL2, TAF15, TAGLN, TGFB1I1, THBS1, THBS3, THBS4, TIMP1, TNNC1, TNNC2, TNNI1, TNNI2, TNNT1, TNNT3, TPM1, TPM2, TPM3, TRDN, TRIM72, TRMT10C, TTN, TXLNG, TYROBP, UCHL1, UQCR10, UQCRQ, VAMP8, VARS1, VCAN, VDAC3, ZFAND1, ZMYM1, ZPR1

Column: Table4.XLSX-Sheet1-Gene_Symbol
Genes (25): ACTA1, CKM, CTSK, DCN, DMD, FGA, FLNC, HBB, HLA-A, HLA-C, HLA-DPB1, HLA-DQA1, HLA-DRB1, MB, MMP9, MYOM2, PLCL1, PLEK, RPL14, SAA1, SYNM, THBS4, TNNI2, TTN, VDAC3
